Source: Rummagene, which extracts columns of genes from supplementary tables. Genes are given as human symbols even where the study used another organism, and not in the table's order.

Genes (28): ABLIM3, ADAMTS8, ADRB1, AMH, ARHGAP24, ARHGAP42, CASZ1, DCAKD, EBF1, FES, GALNT4, HOXB3, IGFBP3, KCNK3, MTHFR, NPR3, OSR1, PHETA1, PLEKHG1, PRDM6, PRDM8, RPP25, SYT7, TBC1D12, TBX2, TRIM8, TTBK1, ULK4
Column: v1.xml-Table_2-Relation_togene_CpG

Paper: PMC4719169
